Paper: PMC5116551
Gene lists read by software from the paper's tables and supplementary files (Rummagene). Names were converted to human gene symbols, whatever the organism studied; row order is not kept.

Column: CMMM2016-7406215.nxml--Aneurysm
Caption: **Table 1**  A summary of three vortex core parameters in all 10 IA cases: average vortex volume, mean and standard deviation of the number of vortex cores across the cardiac cycle, and mean and standard deviation of DVO across the cardiac cycle. The data are presented as mean ± one STDTA1TA2TA3TA4TA5SA1SA2SA3SA4SA5
Genes (7): STAG1, STAG2, STAG3, TAAR1, TAAR6, TAAR8, TAAR9
